Paper: PMC9879080
Gene lists read by software from the paper's tables and supplementary files (Rummagene). Names were converted to human gene symbols, whatever the organism studied; row order is not kept.

Column: Supplementary_Data2.xlsx-Supplementary_Table_1-Table_SII_Expression_profiling_of_ferroptosis-related_genes_in_TCGA_pancreatic_adenocarcinoma_data_set
Caption: and expression data were available for 246 of these genes in the TCGA-PAAD dataset (**Table SII**)  Supporting Data
Genes (239): NGB, ZEB1, MYB, ASNS, GABARAPL2, IFNG, ALOX15, JDP2, MIOX, FBXW7, ALOX5, BMAL1, GCH1, SLC7A11, ANO6, IL33, PRKAA1, SETD1B, SLC2A14, ZFP36, TFRC, PROM2, MUC1, SLC38A1, CARS1, RB1, PLIN4, CDKN1A, G6PD, CISD1, IDH1, CBS, RGS4, FTL, MTOR, SLC3A2, GABARAPL1, SQSTM1, DDIT4, LPIN1, GABPB1, DNAJB6, ALOX12, ALB, GDF15, DRD5, TRIB3, MAPK3, MAP1LC3A, SRXN1, KLHL24, NOX3, KRAS, DUSP1, BAP1, LURAP1L, NOX5, IREB2, SAT1, MAPK14, MAPK8, NNMT, STEAP3, ATG5, SP1, PLIN2, SCD, NFS1, BRD4, CDO1, AGPAT3, GCLC, HILPDA, LONP1, PRDX1, UBC, TP63, CHAC1, AKR1C3, BNIP3, ATG7, SIRT1, TXNIP, NOX1, BID, FANCD2, FLT3, HMGB1, TF, SESN2, SLC2A1, CA9, GPX4, DUOX2, MT1G, TFR2, OXSR1, HERPUD1, RIPK1, EIF2S1, ULK1, HBA1, KEAP1, GOT1, ATG16L1, LPCAT3, EGFR, EMC2, TLR4, NQO1, DUOX1, HMOX1, PIK3CA, STAT3, CDKN2A, ACVR1B, ZNF419, BACH1, TXNRD1, ABCC1, SLC7A5, SRC, TFAP2C, ACSL3, WIPI1, LAMP2, ULK2, ARRDC3, SNX4, DRD4, CEBPG, HNF4A, WIPI2, NFE2L2, PANX1, ACSL4, CAV1, ENPP2, TUBE1, ZFP69B, SLC2A8, PTGS2, STMN1, ALOX12B, ID1, GLS2, SLC2A6, CYBB, CS, ISCU, MAP3K5, ALOXE3, YY1AP1, PML, PEBP1, TSC22D3, RRM2, HAMP, EPAS1, CHMP5, CISD2, ATG13, PSAT1, TGFBR1, FH, RELA, TMBIM4, VEGFA, MAFG, ATF4, NOX4, AKR1C2, SLC40A1, FTH1, FADS2, OTUB1, ELAVL1, MAPK1, ATF3, VDAC2, MTDH, SLC2A3, BECN1, ANGPTL7, CXCL2, PGD, ATP6V1G2, ACO1, MT3, HSD17B11, EIF2AK4, FTMT, AIFM2, AURKA, HSF1, DPP4, HSPB1, PHKG2, SELENOS, HRAS, ACSF2, HELLS, ATM, HSPA5, NCF2, GPX2, VLDLR, CHMP6, SLC1A5, TP53, ATG4D, PCK2, PRDX6, ALOX15B, NCOA4, HIC1, EGLN2, IL6, NOS2, AKR1C1, CAPG, ATP5MC3, CD44, SCP2, HIF1A, SOCS1, TNFAIP3, NRAS, RPL8, GPT2, SLC2A12, SLC1A4, PRKAA2, NF2, JUN, DDIT3, YWHAE, MAPK9, ATG3

Column: Supplementary_Data4.xlsx-corResult-Table_SIV_Expression_correlations_between_ferroptosis-related_genes_and_lncRNAs_in_pancreatic_adenocarcinoma
Caption: the expression levels of these nine lncRNAs and ferroptosis-related genes are presented (Fig. 2C; **Table SIV**)  Supporting Data
Genes (224): AKR1C1, CDKN1A, DDIT4, DUSP1, EGLN2, NCOA4, GCH1, TFRC, ALOX12B, MTOR, SLC1A4, SLC2A3, BNIP3, VLDLR, ELAVL1, TGFBR1, SIRT1, TXNIP, BMAL1, HIF1A, MT3, MAPK3, SELENOS, ALOX5, LPIN1, ZEB1, GDF15, NOS2, CARS1, MAPK9, ABCC1, DDIT3, ACO1, CD44, HMOX1, AKR1C3, DPP4, ARRDC3, CAPG, RB1, TP63, PRDX6, PRDX1, MAP3K5, RELA, PSAT1, AURKA, TSC22D3, MUC1, TMBIM4, ATM, ULK1, MYB, LURAP1L, SQSTM1, NOX1, SESN2, PIK3CA, PROM2, HELLS, STAT3, WIPI2, DUOX2, GABARAPL2, CAV1, TLR4, HERPUD1, SLC40A1, FTH1, HIC1, RIPK1, YY1AP1, GABARAPL1, KRAS, CISD2, TF, HILPDA, ACSF2, ALOXE3, PCK2, CXCL2, STMN1, MTDH, ACVR1B, ATG7, ZNF419, NNMT, MAPK8, NFE2L2, HAMP, GCLC, MT1G, BAP1, SETD1B, TNFAIP3, SLC1A5, MIOX, MAP1LC3A, ALB, ZFP36, MAPK14, CA9, ATF4, VDAC2, SLC7A11, NFS1, IL33, SRXN1, BRD4, UBC, ACSL3, FTL, CDO1, TRIB3, HRAS, TP53, SRC, ATF3, HSF1, ACSL4, ANO6, PLIN4, AIFM2, RGS4, ENPP2, OXSR1, HSD17B11, GABPB1, CEBPG, FANCD2, ATG13, EIF2S1, MAPK1, WIPI1, CHMP5, YWHAE, GPX4, BECN1, SP1, SLC2A12, GPX2, GPT2, KEAP1, FADS2, LPCAT3, BID, AGPAT3, SOCS1, RRM2, NRAS, ASNS, FLT3, SAT1, ISCU, MAFG, PTGS2, TFAP2C, SCP2, LAMP2, TUBE1, PANX1, PGD, PEBP1, GOT1, EIF2AK4, FH, EPAS1, STEAP3, PLIN2, NCF2, CHAC1, NF2, TXNRD1, ATG5, ATP5MC3, CHMP6, PML, SLC3A2, OTUB1, DRD4, HMGB1, PRKAA1, SLC2A8, KLHL24, DUOX1, LONP1, RPL8, SLC38A1, SLC2A6, ANGPTL7, ULK2, SLC2A1, HNF4A, CYBB, NOX4, EGFR, SLC7A5, EMC2, ATG4D, HSPA5, DNAJB6, JDP2, IREB2, IL6, SNX4, ATG16L1, CISD1, HBA1, HSPB1, ATP6V1G2, ZFP69B, ATG3, G6PD, IDH1, AKR1C2, JUN, VEGFA, ALOX12, TFR2, ALOX15B, NQO1, BACH1, FBXW7, PHKG2
